Source: Rummagene, which extracts columns of genes from supplementary tables. Genes are given as human symbols even where the study used another organism, and not in the table's order.

Genes (8): C7, C3, C5, C9, C2, C6, C12orf57, C4A
Column: MRC-63-406-s001.pdf-53-Unnamed_0

Genes (10): C12orf57, C3, C2, C9, C7, BBS9, C4A, C6, SUPT20H, C5
Column: MRC-63-406-s001.pdf-68-Unnamed_0

Genes (7): C5, C9, C2, C3, C7, C4A, C12orf57
Column: MRC-63-406-s001.pdf-69-Nucleus_1

Paper: PMC12053299
